Paper: PMC4079186
Gene lists read by software from the paper's tables and supplementary files (Rummagene). Names were converted to human gene symbols, whatever the organism studied; row order is not kept.

Column: 1745-6150-9-12-S1.txt--gene
Caption: WNC scores and their corresponding P values are not perfectly linearly correlated (Additional files **1**)  Additional file 1Results from GBM network  Click here for file
Genes (190): CAV2 TPI1 CAPN2 CCT2 GTF3A ECH1 EIF1 PSMG1 FAM131B PTGR1 STRAP ARHGAP29 MFAP2 RACK1 PLAU PRDX3 UBE2E1 MBD5 ANP32B CCNB2 TOMM5 DEK DSTN RBIS RPL4 ALG5 CHRNA1 STEAP1 CSTB HGF TMEM167A GJA1 KPNA2 NT5E TXN DDX21 ATAD1 AKR1C3 PAICS RTN4 PTDSS1 CCN2 TAX1BP3 GJB2 PSMB7 IDO1 CREG1 NPAS4 COL1A1 HSP90AA1 CXCL11 MRPL3 AKR1B1 NXPH1 LRRN1 ZNF711 NDUFA11 SPP1 KARS1 DNMT1 TRMT112 PNMA1 MDH2 RACGAP1 TUSC1 PROCR IGSF11 RAB5IF MRPS24 TFPI2 ROBO1 POPDC3 SOD1 H4C3 HAT1 ATP5PB LAPTM4A RPL38 DNER TBPL1 TXNDC9 PRTFDC1 SRP14 GBP4 SKP1 RPL5 DYNLL1 HMGB2 PSMA4 SRP9 SPCS1 ATP5F1E METTL5 EREG RPS6 CXCL10 AURKA RPL15 MRFAP1 TDP2 RPL13 COPS5 ANXA5 TIMP4 RPL22L1 NDUFB9 WNT5A MTHFD1 ZNF675 BUB1B DERA DYNLT1 CXCL8 SLBP AKR1C1 LGALS1 DAP3 ORC6 PARK7 UBB RPS16 PBK NDC80 GFAP NDUFB3 BLOC1S2 PTPRK SLIRP BRINP3 ERH ATP5MF RBM3 LOXL1 CAV1 DCAF13 EIF3L ODC1 NARS1 GSTO1 PMAIP1 ZWINT RPL3 COL3A1 IDH1 IL13RA2 MTCH1 PSMB1 CCT8 IARS1 MGST1 TOMM20 UQCRQ RARS1 IRX3 SNRPD2 TGFBI DBI PPIB NOP58 CXCL1 POSTN DNAJA1 COL1A2 MMADHC RGS20 NDUFA5 ITGB5 IMPA2 ADORA2B KCNJ10 RNF135 TUBA1A TUBB6 LDHB SNAI2 FTH1 PHLDA2 COL6A3 ACTG1 SLC4A4 SET YME1L1 TPBG ADM PRC1 PPA1 OAZ1 BIRC2 CIAO2A RPL14

Column: 1745-6150-9-12-S2.txt--gene
Caption: scores and their corresponding P values are not perfectly linearly correlated (Additional files 1, **2**)  Additional file 2Results from KL network  Click here for file
Genes (198): LBP SLC7A2 ITIH2 FMO3 ATP1B1 SERPINC1 SFRP1 INHBE ANG SERPINA1 CYP2B6 ATP6V0D2 AZGP1 SULT2A1 AQP9 LPA C4BPB SLC12A1 C3 TGM2 TMEM52B TFCP2L1 CLIC5 C5 KLKB1 SMOC1 SERPINA3 SCNN1A AKR1C4 SPP1 AGT APOA2 HAL HSD11B2 CYP3A4 PRG4 GCKR SLC3A1 HJV C1S SLC10A1 LDHB ABCC3 SLC13A5 FGL1 APOC1 HRG FGA AOX1 KL ACSM5 APCS RBP4 SLC38A4 ARG1 CALB1 SERPING1 ATP6V0A4 F9 SPOCK2 FGG COL4A3 HAO1 MAL CFH CYP27A1 EI24 CFHR5 CXCL2 ST6GAL1 NPNT PTPRO FOXA2 C9 CRYAB SLC43A3 SLC22A1 ZC3H13 SEC14L2 SLC25A18 PAX8 XBP1 CYP2C8 NPHS2 AKR1D1 CREB3L3 EGF AIF1L APOH RHCG MBL2 HABP2 ADH1B ADH1A DGAT2 ADH4 GC PON1 C4BPA ABCB4 XDH PKM APOB HSD17B6 CYP2E1 ADGRG1 SAA4 CXCL14 SULT1C2 SERPINA6 LRP2 NR1I2 ONECUT2 SERPIND1 PON3 HSD11B1 MGST1 ALB PODXL UMOD ABLIM3 HAMP SERPINA11 MOGAT2 HMGCS2 DEFB1 ADGRF5 CA12 ECHDC2 TTPA CDH16 AHSG TF CBS ATP6V1B1 ERRFI1 F2 FN1 NNMT LRG1 SERPINA10 AFM ABCG5 RDH16 C8B CP ATF5 SLC7A8 SLCO2B1 SLC12A3 FGB ITIH3 PPP1R3C BAAT HPX CPS1 KCNJ1 STEAP3 CYP3A5 CRP ADH6 SMIM24 TTR GLS2 ITIH1 PDZK1IP1 GPX3 TMEM213 ABCA6 C8A CLU CD14 EPHX1 TAT SLC39A14 CYP8B1 C6 SAA2 CDO1 UGT2B4 MAT1A BCO2 ANO1 AQP2 IGFBP4 SAA1 ASGR2 TFR2 CPB2 AMBP KCNJ16 CYP2C9 ATP1A1 SLC13A3 APOF DHCR24 CYP1A2 SERPINF1
